Paper: PMC12833500 (part 3 of 3)
Gene lists read by software from the paper's tables and supplementary files (Rummagene). Names were converted to human gene symbols, whatever the organism studied; row order is not kept.

Column: JCSM-17-e70175-s005.xlsx-Baseline_fiber_diffs_Fig_2d-protein; JCSM-17-e70175-s005.xlsx-RES_main_effect_Fig_3b-protein; JCSM-17-e70175-s005.xlsx-RES_type_I_fibers_Fig_3b-protein; JCSM-17-e70175-s005.xlsx-RES_type_II_fibers_Fig_3b-protein; JCSM-17-e70175-s005.xlsx-RES_interaction_Fig_3b-protein; and 7 more
Genes (2095): A1BG, A2M, AAMDC, AARS1, AARSD1, ABCE1, ABCF1, ABHD10, ABHD11, ABHD14B, ABLIM1, ABLIM2, ABRAXAS2, ACAA1, ACAA2, ACACB, ACAD8, ACAD9, ACADM, ACADS, ACADSB, ACADVL, ACAP1, ACAT1, ACO1, ACO2, ACOT13, ACOT2, ACOT9, ACP1, ACSF2, ACSL1, ACSL3, ACSS1, ACSS2, ACTA1, ACTB, ACTBL2, ACTC1, ACTN1, ACTN2, ACTN3, ACTN4, ACTR10, ACTR1A, ACTR2, ACY1, ACYP2, ADH1B, ADH5, ADHFE1, ADI1, ADIPOQ, ADIRF, ADISSP, ADK, ADPRHL1, ADPRS, ADSL, ADSS1, AFG1L, AFG3L2, AGK, AGL, AGPAT3, AGPS, AGT, AHCY, AHCYL2, AHNAK, AHSA1, AHSG, AIFM1, AIMP1, AIMP2, AK1, AK2, AK3, AKAP1, AKR1A1, AKR1B1, AKR1C2, AKR1C3, AKR7A2, AKT1S1, AKT2, ALAD, ALB, ALDH1A1, ALDH1A2, ALDH1B1, ALDH1L1, ALDH2, ALDH3A2, ALDH4A1, ALDH5A1, ALDH6A1, ALDH7A1, ALDH9A1, ALDOA, ALDOC, ALPK3, ALYREF, AMBP, AMPD1, AMPD3, ANK1, ANK2, ANK3, ANKRD2, ANP32A, ANP32E, ANXA1, ANXA11, ANXA2, ANXA3, ANXA4, ANXA5, ANXA6, ANXA7, AOC3, AP1B1, AP1M1, AP2A1, AP2B1, AP4S1, APCS, APEH, APEX1, API5, APIP, APMAP, APOA1, APOA2, APOA4, APOB, APOC1, APOC3, APOD, APOE, APOH, APOL2, APOO, APOOL, APPL1, APRT, AQP1, ARCN1, ARF1, ARF6, ARG1, ARHGAP17, ARHGDIA, ARHGDIB, ARIH1, ARL1, ARL3, ARL6IP5, ARL8B, ARPC1B, ARPC2, ARPC3, ARPC5, ARPC5L, ART3, ASAH1, ASPA, ASPN, ASS1, ATAD1, ATAD3A, ATE1, ATG3, ATIC, ATL2, ATOX1, ATP1A1, ATP1A2, ATP1B1, ATP2A1, ATP2A2, ATP2B1, ATP5F1A, ATP5F1B, ATP5F1C, ATP5F1D, ATP5IF1, ATP5ME, ATP5MF, ATP5MG, ATP5MJ, ATP5MK, ATP5PB, ATP5PD, ATP5PF, ATP5PO, ATP6V1A, ATP6V1B2, ATP6V1D, ATP6V1E1, ATPAF1, AUH, AZGP1, BABAM2, BAG2, BAG3, BANF1, BAX, BCAM, BCAP31, BCAT2, BCKDHA, BCKDHB, BCL2L13, BCO2, BDH1, BGN, BIN1, BKGD, BLMH, BLVRA, BLVRB, BNIP1, BNIP3, BOLA2, BPGM, BPHL, BPNT1, BRCC3, BSG, BST2, BTF3, BZW2, C10orf71, C11orf68, C1QBP, C3, C4A, C4BPA, C8orf82, C9, CA1, CA2, CA3, CA4, CAB39, CACNA1S, CACNA2D1, CACNB1, CACNG1, CACYBP, CALCOCO2, CALD1, CALM1, CALML5, CALR, CALU, CAMK2A, CAMK2B, CAMK2D, CAMK2G, CAND1, CAND2, CANX, CAP1, CAP2, CAPN1, CAPN2, CAPN3, CAPNS1, CAPRIN1, CAPZA1, CAPZA2, CAPZB, CARHSP1, CARM1, CARNS1, CARS1, CASP14, CASQ1, CASQ2, CAST, CAT, CAV1, CAV2, CAVIN1, CAVIN2, CAVIN4, CBR1, CBR4, CBX3, CCAR2, CCDC124, CCDC28B, CCDC43, CCS, CCT2, CCT3, CCT4, CCT5, CCT6A, CCT7, CCT8, CD2AP, CD34, CD36, CD38, CD44, CD59, CD9, CD93, CD99L2, CDC37, CDC42, CDH13, CDK5RAP3, CDNF, CDSN, CDV3, CENPV, CES2, CFB, CFH, CFL1, CFL2, CHCHD10, CHCHD2, CHCHD3, CHID1, CHMP2A, CHMP4B, CHORDC1, CHP1, CIAPIN1, CIRBP, CISD1, CKAP4, CKAP5, CKB, CKM, CKMT2, CLASP1, CLASP2, CLEC3B, CLIC1, CLIC5, CLINT1, CLIP1, CLNS1A, CLPB, CLTB, CLTC, CLU, CLUH, CLYBL, CMA1, CMBL, CMC1, CMC2, CMPK1, CMYA5, CNBP, CNDP2, CNN3, CNP, CNPY2, COA1, COA3, COA5, COA6, COA7, COASY, COBL, COL15A1, COL18A1, COL1A1, COL1A2, COL4A1, COL4A2, COL6A1, COL6A2, COL6A3, COMMD3, COMT, COPA, COPB1, COPB2, COPG1, COPS2, COPS3, COPS4, COPS5, COPS6, COPS7A, COPS8, COPZ1, COQ10A, COQ3, COQ5, COQ6, COQ7, COQ8A, COQ9, CORO1C, CORO6, COX17, COX20, COX4I1, COX5A, COX5B, COX6A2, COX6B1, COX6C, COX7A1, COX7A2, COX7A2L, COX7C, COXFA4, CP, CPA3, CPNE3, CPPED1, CPT1B, CPT2, CRADD, CRAT, CREG1, CRIP2, CRK, CRKL, CRYAB, CRYL1, CRYZ, CS, CSDE1, CSE1L, CSNK2A1, CSNK2B, CSRP1, CSRP3, CST3, CSTA, CSTB, CTBP1, CTNNB1, CTSA, CTSB, CTSC, CTSD, CTSG, CTSZ, CTTN, CUL1, CUL3, CUL4A, CUL5, CUTA, CUTC, CYB5A, CYB5B, CYB5R1, CYB5R3, CYC1, CYCS, CYRIB, CZIB, DAG1, DAP3, DARS1, DARS2, DBI, DBN1, DBNL, DBT, DCAF11, DCAF6, DCAF7, DCAF8, DCD, DCN, DCPH1, DCPS, DCTN1, DCTN2, DCUN1D1, DCUN1D2, DCXR, DDAH1, DDAH2, DDB1, DDOST, DDT, DDX1, DDX17, DDX19B, DDX39B, DDX3X, DDX3Y, DDX6, DECR1, DEFA1, DENR, DEPTOR, DERA, DES, DFFA, DGLUCY, DHRS7, DHRS7B, DHRS7C, DHTKD1, DHX9, DIABLO, DLAT, DLD, DLST, DMAC2L, DMD, DNAJA2, DNAJA3, DNAJA4, DNAJB11, DNAJB2, DNAJB4, DNAJB6, DNM1L, DNM2, DNPEP, DNPH1, DPP3, DPP9, DPT, DPYSL2, DPYSL3, DRG1, DSC1, DSG1, DSP, DSTN, DTNA, DUSP22, DUSP28, DUSP29, DUSP3, DYNC1H1, DYNC1I2, DYNC1LI1, DYNC1LI2, DYNLL2, DYNLRB1, DYNLT1, DYSF, ECH1, ECHDC1, ECHDC3, ECHS1, ECI1, ECI2, ECM1, ECPAS, EDF1, EEA1, EEF1A2, EEF1B2, EEF1D, EEF1G, EEF2, EFTUD2, EGFLAM, EHBP1L1, EHD1, EHD2, EHD4, EIF1, EIF2A, EIF2B2, EIF2B3, EIF2B5, EIF2S1, EIF2S2, EIF2S3, EIF3A, EIF3B, EIF3C, EIF3D, EIF3E, EIF3F, EIF3G, EIF3H, EIF3I, EIF3J, EIF3K, EIF3L, EIF3M, EIF4A1, EIF4A2, EIF4B, EIF4E, EIF4E3, EIF4EBP1, EIF4EBP2, EIF4G1, EIF4G2, EIF4H, EIF5, EIF5A, EIF5B, EIF6, ELAVL1, ELOB, ELOC, EMC1, EMD, EML1, EML2, ENDOD1, ENDOG, ENO1, ENO2, ENO3, ENOPH1, ENSA, ENY2, EPB41, EPB41L2, EPDR1, EPHX1, EPHX2, EPM2A, EPRS1, EPS15L1, ERAP1, ERH, ERI3, ERLIN2, ERO1A, ERP29, ERP44, ESD, ESYT1, ETF1, ETFA, ETFB, ETFDH, ETHE1, EZR, F13A1, F2, FABP3, FABP4, FABP5, FAH, FAHD1, FAHD2A, FAM114A2, FAM120A, FAM162A, FARSA, FARSB, FASTKD2, FAU, FBL, FBLN5, FBN1, FBP2, FDPS, FDX2, FECH, FERMT2, FETUB, FGA, FGB, FGG, FH, FHL1, FHL3, FHOD1, FILIP1, FIS1, FKBP15, FKBP1A, FKBP2, FKBP3, FKBP4, FKBP5, FKBP7, FLG, FLII, FLNA, FLNB, FLNC, FLOT1, FLOT2, FN1, FN3K, FN3KRP, FNTA, FNTB, FSD2, FTH1, FTL, FUBP1, FUNDC2, FXN, FXR1, FYCO1, G3BP1, G3BP2, GAA, GABARAP, GABARAPL2, GADD45GIP1, GALK1, GALM, GALT, GAMT, GANAB, GAPDH, GART, GBE1, GC, GCDH, GCLM, GCN1, GCSH, GDI1, GDI2, GET3, GFM1, GGCT, GLG1, GLO1, GLOD4, GLRX, GLRX3, GLRX5, GLTP, GLUD1, GLUL, GMFB, GMPR, GNA11, GNAI2, GNB1, GNB2, GNG11, GNG12, GNPDA1, GORASP2, GOT1, GOT2, GPD1, GPD1L, GPD2, GPHN, GPI, GPS1, GPT, GPT2, GPX1, GPX3, GPX4, GPX7, GRB2, GRHPR, GRPEL1, GRSF1, GSN, GSPT1, GSR, GSS, GSTK1, GSTM1, GSTM2, GSTM3, GSTO1, GSTP1, GSTT1, GSTZ1, GUSB, GYG1, GYS1, H1-0, H1-2, H2AC20, H2AC4, H2AZ1, H2BC12, H3-3A, H4C1, H6PD, HACD1, HACL2, HADH, HADHA, HADHB, HAGH, HARS1, HARS2, HBA1, HBB, HBD, HBG1, HBS1L, HBZ, HCCS, HDDC2, HDDC3, HDGF, HDHD2, HDHD5, HDLBP, HEBP2, HECTD1, HEXB, HHATL, HIBADH, HIBCH, HIKESHI, HINT1, HINT2, HINT3, HK1, HLA-A, HLA-DRA, HLA-DRB1, HMGB1, HMGB2, HMGCL, HMOX2, HNRNPA0, HNRNPA1, HNRNPA2B1, HNRNPA3, HNRNPAB, HNRNPC, HNRNPD, HNRNPDL, HNRNPF, HNRNPH1, HNRNPH3, HNRNPK, HNRNPL, HNRNPM, HNRNPR, HNRNPU, HNRNPUL2, HOMER1, HOMER2, HOOK3, HP, HP1BP3, HPR, HPRT1, HPX, HRAS, HRC, HRG, HSCB, HSD17B10, HSD17B12, HSD17B4, HSD17B8, HSDL2, HSP90AA1, HSP90AB1, HSP90B1, HSPA1A, HSPA2, HSPA4, HSPA5, HSPA8, HSPA9, HSPB1, HSPB2, HSPB3, HSPB6, HSPB7, HSPB8, HSPBP1, HSPD1, HSPE1, HSPG2, HSPH1, HTRA2, HUWE1, HYOU1, IAH1, IARS1, IARS2, IBA57, IDE, IDH1, IDH2, IDH3A, IDH3B, IDH3G, IDI1, IDI2, IFITM3, IGFBP7, IGFN1, IL18, ILF3, ILK, ILKAP, IMMT, IMPA1, IMPA2, IMPDH2, INPP1, IPO5, IPO7, IQGAP1, ISCA2, ISOC1, ISOC2, IST1, ITGA1, ITGA6, ITGA7, ITGB1, ITGB1BP2, ITIH2, ITIH4, ITPA, IVD, JCHAIN, JPH1, JPH2, JPT1, JSRP1, JUP, KARS1, KCNJ11, KCTD12, KGD4, KHDRBS1, KIF5B, KLC1, KLHL31, KLHL40, KLHL41, KNG1, KPNA1, KPNA3, KPNA4, KPNB1, KRT1, KRT10, KRT14, KRT16, KRT17, KRT2, KRT5, KRT6A, KRT6B, KRT9, KSR2, KTN1, KYAT1, KYAT3, L2HGDH, LACTB, LACTB2, LAMA2, LAMA4, LAMB1, LAMB2, LAMC1, LAMP1, LAMP2, LAMTOR1, LAMTOR5, LANCL1, LAP3, LARP4, LARS1, LASP1, LCMT1, LCN1, LCP1, LDB3, LDHA, LDHB, LDHD, LETM1, LGALS1, LGALS3, LGALS3BP, LGALSL, LHPP, LIMCH1, LIN7C, LMAN1, LMAN2L, LMCD1, LMNA, LMNB1, LMNB2, LMO7, LMOD2, LMOD3, LONP1, LPIN1, LPP, LRG1, LRPAP1, LRPPRC, LRRC2, LRRC20, LRRC39, LRRC47, LRRC59, LRRFIP2, LSM2, LSS, LTA4H, LTF, LUM, LYPLA1, LYPLAL1, LYRM4, LYRM7, LYZ, LZIC, MACROD1, MACROH2A1, MAGOH, MAN2C1, MANF, MAOB, MAP1LC3B2, MAP2K1, MAP2K2, MAP2K4, MAP2K6, MAP3K20, MAP4, MAPDA, MAPK1, MAPK12, MAPK14, MAPK1IP1L, MAPK9, MAPRE1, MAPRE2, MAPRE3, MAPT, MARCKS, MAT2A, MAT2B, MATR3, MAVS, MB, MBNL1, MCCC1, MCCC2, MCTS1, MCU, MDH1, MDH2, ME1, ME2, MECR, MEMO1, METTL26, MFAP4, MFN2, MGLL, MGST3, MICOS10, MICOS13, MIF, MIX23, MLEC, MLIP, MLYCD, MMAB, MME, MMRN2, MMUT, MOCS2, MPC2, MPDU1, MPI, MPST, MRPL12, MRPL13, MRPL15, MRPL17, MRPL19, MRPL39, MRPL4, MRPL44, MRPL45, MRPL46, MRPL49, MRPS11, MRPS17, MRPS22, MRPS23, MRPS25, MRPS27, MRPS30, MRPS35, MRPS7, MRRF, MSI2, MSN, MSRB2, MSRB3, MT-ATP6, MT-ATP8, MT-CO2, MT-ND2, MTAP, MTCH2, MTHFD1, MTPN, MTR, MTRES1, MTX1, MTX2, MUSTN1, MVP, MYBPC1, MYBPC2, MYBPH, MYCBP, MYH1, MYH11, MYH13, MYH14, MYH2, MYH3, MYH4, MYH6, MYH7, MYH8, MYH9, MYL1, MYL11, MYL12B, MYL2, MYL3, MYL4, MYL6, MYL6B, MYLK2, MYLK3, MYO18A, MYO1C, MYOM1, MYOM2, MYOM3, MYOT, MYOZ1, MYOZ2, MYOZ3, MYPN, NAA50, NACA, NADK2, NAE1, NAGK, NAMPT, NANS, NAP1L1, NAP1L4, NAPA, NAPG, NAPRT, NARS1, NAXD, NAXE, NCK2, NDRG1, NDRG2, NDUFA10, NDUFA11, NDUFA12, NDUFA13, NDUFA2, NDUFA3, NDUFA5, NDUFA6, NDUFA7, NDUFA8, NDUFA9, NDUFAB1, NDUFAF2, NDUFAF3, NDUFAF4, NDUFAF5, NDUFAF6, NDUFB1, NDUFB10, NDUFB11, NDUFB3, NDUFB4, NDUFB5, NDUFB6, NDUFB7, NDUFB8, NDUFB9, NDUFC1, NDUFC2, NDUFS1, NDUFS2, NDUFS3, NDUFS4, NDUFS5, NDUFS6, NDUFS7, NDUFS8, NDUFV1, NDUFV2, NDUFV3, NEB, NEDD4, NEDD8, NEK7, NEK9, NES, NEXN, NFS1, NFU1, NGLY1, NHERF2, NHLRC2, NIBAN1, NID1, NID2, NIF3L1, NIPSNAP2, NIPSNAP3A, NIPSNAP3B, NIT1, NIT2, NLN, NLRX1, NME1, NME2, NNT, NOL3, NOMO3, NOS1, NPEPL1, NPEPPS, NPLOC4, NPM1, NQO2, NRAP, NRBP1, NRDC, NSF, NSFL1C, NSUN2, NT5C, NT5C1A, NT5C3A, NT5DC1, NTMT1, NUCB1, NUCLEOLIN, NUDC, NUDCD2, NUDT2, NUDT5, NUDT9, NUP43, NUP62, NUTF2, NXN, OBSCN, OCIAD1, OGDH, OGN, OLA1, OPA1, OPLAH, OPTN, ORM1, ORM2, OSBP, OSBPL1A, OSBPL6, OSGEP, OSTF1, OTUB1, OXCT1, OXSM, OXSR1, P4HB, PA2G4, PABPC4, PACSIN2, PACSIN3, PADI2, PAFAH1B1, PAFAH1B3, PAICS, PAIP1, PAK1, PAK2, PALLD, PALMD, PAM16, PANK4, PARK7, PARP1, PBDC1, PBXIP1, PCBD1, PCBD2, PCBP1, PCBP2, PCCA, PCCB, PCMT1, PCNA, PCNP, PCYOX1, PCYT1A, PCYT2, PDAP1, PDCD5, PDCD6, PDCD6IP, PDCL3, PDE12, PDHA1, PDHB, PDHX, PDIA3, PDIA4, PDIA6, PDK2, PDK4, PDLIM1, PDLIM3, PDLIM5, PDLIM7, PDP1, PDPR, PDXK, PEA15, PEBP1, PEPD, PERM1, PET117, PF4, PFAS, PFDN1, PFDN2, PFDN4, PFDN5, PFDN6, PFKFB1, PFKFB2, PFKL, PFKM, PFN1, PFN2, PGAM1, PGAM2, PGD, PGK1, PGK2, PGLS, PGM1, PGM2L1, PGM5, PGP, PGRMC1, PGRMC2, PHAX, PHB1, PHB2, PHKA1, PHKB, PHKG1, PHPT1, PHYH, PHYKPL, PIGK, PIN1, PIN4, PIP, PIP4K2B, PITPNA, PITRM1, PKIA, PKM, PLAA, PLCD4, PLEC, PLG, PLGRKT, PLIN2, PLIN3, PLIN4, PLIN5, PLN, PLPBP, PLS3, PLXDC2, PMPCA, PMPCB, PMVK, PNP, PNPO, PNPT1, PODXL, POLDIP2, POR, POTEE, POTEF, POTEI, PPA1, PPA2, PPBP, PPIA, PPIB, PPIC, PPID, PPIF, PPIL1, PPIL3, PPM1A, PPM1B, PPM1H, PPME1, PPP1CB, PPP1R12B, PPP1R1A, PPP1R2, PPP1R3A, PPP1R3D, PPP1R7, PPP2CA, PPP2CB, PPP2R1A, PPP2R2A, PPP2R5A, PPP3CA, PPP3CB, PPP3R1, PPP5C, PPP6C, PPT1, PPTC7, PRDX1, PRDX2, PRDX3, PRDX4, PRDX5, PRDX6, PREB, PRELP, PREP, PRKAA1, PRKAA2, PRKAB2, PRKACA, PRKAG1, PRKAR1A, PRKAR2A, PRKCQ, PRKCSH, PRKDC, PRKG1, PRKRA, PRMT1, PRMT5, PROB1, PRPS1, PRPSAP1, PRPSAP2, PRR33, PRRC1, PRUNE1, PRXL2A, PSAP, PSMA1, PSMA2, PSMA3, PSMA4, PSMA5, PSMA6, PSMA7, PSMB1, PSMB2, PSMB3, PSMB4, PSMB5, PSMB6, PSMB7, PSMC1, PSMC2, PSMC3, PSMC4, PSMC5, PSMC6, PSMD1, PSMD10, PSMD11, PSMD12, PSMD13, PSMD2, PSMD3, PSMD4, PSMD5, PSMD6, PSMD7, PSMD8, PSMD9, PSME1, PSME2, PSME3, PSMF1, PTBP1, PTCD3, PTER, PTGES2, PTGES3, PTGR1, PTGR2, PTK2, PTMA, PTMS, PTP4A1, PTPA, PTPN11, PTRHD1, PUDP, PURA, PVALB, PYGB, PYGM, QDPR, QKI, QRSL1, RAB10, RAB11B, RAB12, RAB14, RAB18, RAB1B, RAB21, RAB24, RAB2A, RAB35, RAB5A, RAB5B, RAB5C, RAB6A, RAB7A, RAB9A, RABEP1, RABGGTA, RAC1, RACK1, RAD23A, RAD23B, RALA, RALY, RAN, RANBP1, RANGAP1, RAP1A, RAP2C, RARS1, RBBP7, RBKS, RBM3, RBM38, RBM8A, RBMX, RBP1, RBP4, RCN1, RCN2, RCSD1, RDH13, RDH14, RDX, REEP5, RETREG1, RGN, RHOA, RHOG, RIC8A, RIDA, RMDN1, RNF114, RNH1, RNPEP, RO60, RPA2, RPA3, RPL10, RPL10A, RPL11, RPL12, RPL13, RPL13A, RPL15, RPL17, RPL18, RPL21, RPL22, RPL23A, RPL24, RPL26L1, RPL27, RPL27A, RPL28, RPL30, RPL31, RPL35, RPL35A, RPL38, RPL3L, RPL5, RPL6, RPL7, RPL7A, RPL8, RPL9, RPLP0, RPLP1, RPLP2, RPN1, RPS10, RPS12, RPS13, RPS14, RPS16, RPS17, RPS18, RPS19, RPS2, RPS20, RPS21, RPS23, RPS24, RPS25, RPS27, RPS27A, RPS27L, RPS28, RPS3, RPS3A, RPS4X, RPS5, RPS6, RPS6KA3, RPS8, RPSA, RRAD, RRAS, RSU1, RTCA, RTCB, RTN2, RTN3, RTN4, RTN4IP1, RTRAF, RUVBL1, RUVBL2, RWDD1, RYR1, S100A1, S100A10, S100A11, S100A13, S100A16, S100A4, S100A7, S100A8, S100A9, SAMM50, SAR1A, SAR1B, SARNP, SARS2, SBDS, SCAMP3, SCARB2, SCCPDH, SCFD1, SCFD2, SCO1, SCP2, SCPEP1, SCRN2, SCRN3, SDHA, SDHB, SDR39U1, SEC22B, SEC23A, SEC24C, SEC31A, SEC61B, SELENBP1, SELENOF, SEPHS1, SEPHS2, SEPTIN7, SERBP1, SERPINA1, SERPINA3, SERPINA4, SERPINA7, SERPINB1, SERPINB3, SERPINB6, SERPINC1, SERPIND1, SERPINF1, SERPING1, SERPINH1, SESN1, SET, SETD3, SETD7, SFPQ, SFXN1, SGCA, SGCB, SGCD, SGCG, SGTA, SH3BGR, SH3BGRL, SH3BGRL3, SH3GLB1, SH3KBP1, SHMT1, SHMT2, SHOC2, SIAE, SIRT2, SIRT3, SIRT5, SKIC3, SKIC8, SKP1, SLC16A1, SLC25A11, SLC25A12, SLC25A20, SLC25A3, SLC25A4, SLC25A6, SLC27A1, SLC2A1, SLC35A4, SLC44A2, SLC4A1, SLIRP, SLK, SLMAP, SMIM20, SMPX, SMTNL1, SMTNL2, SMU1, SMYD1, SMYD2, SNAP23, SNAP29, SNCA, SND1, SNF8, SNRPB, SNRPD3, SNRPE, SNTA1, SNTB1, SNTB2, SNX1, SNX12, SNX2, SNX3, SNX6, SNX9, SOD1, SOD2, SOD3, SORBS1, SPAG7, SPAG9, SPEG, SPG7, SPPL2A, SPR, SPTA1, SPTAN1, SPTB, SPTBN1, SQOR, SQSTM1, SRI, SRL, SRM, SRP9, SRPRB, SRSF1, SRSF3, SRSF7, SSB, SSBP1, SSPN, SSR1, SSR4, ST13, STAC3, STAM, STAT5B, STBD1, STIM1, STIP1, STK24, STOM, STOML2, STRAP, STRN3, STUB1, STX12, STX4, STX7, STXBP3, SUB1, SUCLA2, SUCLG1, SUCLG2, SUGT1, SULT1A3, SUMO1, SUMO2, SUN2, SUOX, SURF1, SVIL, SYAP1, SYNC, SYNCRIP, SYNE2, SYNJ2BP, SYNM, SYNPO, SYNPO2, SYNPO2L, SYPL2, TACC2, TACO1, TAF15, TAGLN, TAGLN2, TALDO1, TARDBP, TARS1, TATDN1, TBC1D17, TBC1D4, TBCA, TBCB, TBCC, TCAP, TCP1, TECR, TF, TFAM, TFG, TFRC, TGFBI, TGM2, THAP4, THNSL1, THOP1, THY1, TIGAR, TIMCC, TIMM10, TIMM13, TIMM21, TIMM22, TIMM44, TIMM50, TIMM8A, TIMM8B, TIMM9, TINAGL1, TIPRL, TKFC, TKT, TLN1, TLN2, TMED10, TMED4, TMED7, TMED9, TMEM109, TMEM11, TMEM126A, TMEM143, TMEM205, TMEM256, TMEM43, TMLHE, TMOD1, TMOD4, TMPO, TMSB10, TMSB4X, TMT1A, TMX1, TMX2, TMX3, TMX4, TNNC1, TNNC2, TNNI1, TNNI2, TNNT1, TNNT3, TNPO1, TNS1, TNXB, TOLLIP, TOM1, TOM1L2, TOMM40, TOMM70, TOR1AIP1, TPD52, TPD52L1, TPD52L2, TPI1, TPM1, TPM2, TPM3, TPM4, TPMT, TPP1, TPP2, TPPP, TPPP3, TPRKB, TPSB2, TPT1, TRAP1, TRAPPC3, TRIM28, TRIM54, TRIM63, TRIM72, TRIP10, TRMT10C, TRMT112, TSC22D1, TSFM, TSG101, TSLIG1, TSLIG3A, TSNAX, TST, TSTD1, TTC1, TTN, TTR, TUBA1B, TUBA4A, TUBA8, TUBB, TUBB2A, TUBB2B, TUBB4A, TUBB4B, TUFM, TWF2, TXLNB, TXN, TXN2, TXNDC12, TXNDC17, TXNDC5, TXNL1, TXNRD1, TXNRD2, TYMP, U2AF2, UBA1, UBA3, UBA6, UBAC1, UBAP2, UBAP2L, UBE2D3, UBE2D4, UBE2G1, UBE2H, UBE2I, UBE2L3, UBE2M, UBE2N, UBE2O, UBE2R2, UBE2V1, UBE2V2, UBE3A, UBE4A, UBFD1, UBL7, UBQLN1, UBQLN2, UBQLN4, UBR4, UBXN1, UCHL1, UCHL3, UCHL5, UFC1, UFM1, UGGT1, UGP2, UNC45B, UQCC1, UQCC2, UQCR10, UQCR11, UQCRB, UQCRC1, UQCRC2, UQCRFS1, UQCRH, UQCRQ, USO1, USP14, USP15, USP47, USP5, UTRN, VAMP3, VAMP5, VAPA, VAPB, VARS1, VAT1, VBP1, VCL, VCP, VDAC1, VDAC2, VDAC3, VIM, VPS25, VPS26A, VPS29, VPS35, VPS36, VPS37C, VPS45, VPS4A, VTA1, VTN, VWA8, WARS1, WDR1, WDR44, WDR77, XIRP1, XIRP2, XPNPEP1, XPO1, XPO4, XRCC5, XRCC6, YARS1, YBX1, YBX3, YTHDF3, YWHAB, YWHAE, YWHAG, YWHAH, YWHAQ, YWHAZ, ZRANB2, ZYX
